Paper: PMC2776509
Source: Rummagene, which extracts columns of genes from supplementary tables. Genes are given as human symbols even where the study used another organism, and not in the table's order.

Column: pone.0007984.s003.xls-Sheet1-Gene_Symbol
Caption: and 81 peptides/proteins with reported antimicrobial activity were selected and analysed in this study (**Table S1**)  A list of the 81 AMP proteins that were investigated in the present study.(0.03 MB XLS)  Click here for additional data file
Genes (71): HMGB1, ANG, GRN, PPBP, TAC1, HTN1, RNASE2, AZU1, PENK, RPS19, H2AC6, DCD, PYY, RPL30, DEFA6, PF4, MPO, ZC3HAV1, PLA2G2A, REG3G, DEFA5, CSTA, S100A7, LCN2, NOS2, DEFB123, NPY, HBB, DEFB1, BPI, ELANE, FGB, S100A9, CMA1, CTSG, NTS, S100A12, TMSB4X, HTN3, DEFA4, CST3, ADM, DBI, POMC, REG3A, HAMP, PI3, SLPI, RNASE7, DEFB118, LEAP2, KNG1, RPL39, GNLY, CHGA, C5, RPL19, TMSB4Y, C1R, APOA2, VIP, RNASE3, CHGB, CAMP, LTF, CHIT1, C1QA, LYZ, FGA, S100A8, PRF1

Column: pone.0007984.s004.xls-Sheet1-Gene_Symbol
Caption: 8 (IL8) gene (probe set 202859_x_at) and villin 1 (VIL1) gene (probe set 205506_at) (**Table S2**)  The microarray analysis results (FC, p-value and FDR) for all the probe sets representing AMP genes of the performed comparative analyses by LIMMA in and between UC, CDc, IBDc and CDi. R: responders, NR: non-responders.(0.23 MB XLS)  Click here for additional data file
Genes (73): SPAG11B, KNG1, DEFA4, PF4, VIP, C1QA, DEFB123, CMA1, DBI, PLA2G2A, C5, S100A12, HTN3, LEAP2, FGB, POMC, DEFA5, DEFB1, CSTA, GNLY, RNASE3, UBA52, NTS, PPBP, DCD, VIL1, TAC1, NOS2, CHIT1, RNASE7, LCN2, S100A8, CHGB, HMGB1, ELANE, PYY, GRN, MPO, CTSG, ANG, SLPI, ZC3HAV1, HAMP, LTF, CXCL8, CST3, S100A7, FGA, AZU1, PRF1, S100A9, H2AC6, REG3A, PI3, CHGA, HBB, RPS27A, ADM, REG3G, LYZ, APOA2, HTN1, RPL39, RPL19, RPL30, PENK, DEFB118, NPY, BPI, RPS19, CAMP, C1R, DEFA6
